Gene lists read by software from the paper's tables and supplementary files (Rummagene). Names were converted to human gene symbols, whatever the organism studied; row order is not kept.

Genes (6): CTNNB1 GAPDH GLI1 SHH SMO VEGFA
Column: plants-12-02546.pdf-1-Genes

Paper: PMC10346957
